Paper: PMC3850759
Gene lists read by software from the paper's tables and supplementary files (Rummagene). Names were converted to human gene symbols, whatever the organism studied; row order is not kept.

Column: 1478-811X-11-75.nxml--Gene_name
Caption: in fibroblasts, cells were directly co-cultured and subsequently separated before further gene expression analysis. CCD-**1**  Differential expression of genes in CCD-1068SK fibroblasts after co-culture with MDA-MB-231 breast tumour cellsMMP1COL1A1COL18A1COL6A3COL12A1COL4A2COL8A1COL5A3CCN2
Genes (9): COL6A3, COL8A1, COL5A3, CCN2, COL18A1, MMP1, COL1A1, COL4A2, COL12A1
